Gene lists read by software from the paper's tables and supplementary files (Rummagene). Names were converted to human gene symbols, whatever the organism studied; row order is not kept.

Genes (28): CIP2A, USF3, CEMIP, RUBCN, RIC1, KIAA0825, NHSL3, KIAA1586, KIAA1217, BRD10, TRMT9B, CRACD, IQCN, KATNIP, JCAD, MINAR1, RUBCNL, MYORG, NWD2, KIAA1614, TMEM131L, KIAA0930, KIAA1549, DELE1, BLTP1, KIAA0319, KIAA1549L, KIAA1755
Column: atm-09-07-549.nxml--Gene
Caption: and rs2306369, that were significantly related to breast cancer risk in our population (P<0.05) (**Table 1**)  Associations between selected variants in KIAA gene family members and breast cancer riskKIAA0141KIAA0226KIAA0226LKIAA0319KIAA0556KIAA0825KIAA0922KIAA0930KIAA1024KIAA1109KIAA1161KIAA1199KIAA1211KIAA1217KIAA1239KIAA1432KIAA1456KIAA1462KIAA1522KIAA1524KIAA1549KIAA1549LKIAA1586KIAA1614KIAA1683KIAA1755KIAA2018KIAA2026

Paper: PMC8105804
